Paper: PMC9706707 (part 16 of 20)
Source: Rummagene, which extracts columns of genes from supplementary tables. Genes are given as human symbols even where the study used another organism, and not in the table's order.

Column: mmc8.xlsx-Pig-Unnamed_7
Genes (996): UAP1 CNDP2 FRMPD4 SCFD1 HTR1F MCTP1 PTH ANKRD46 EPRS1 TMEM231 OPRL1 SLC25A39 RB1 RCOR1 SPEN HEPACAM2 SPRY2 CLOCK UNK POR CBLN2 GTSF1 NDUFS2 NFKBIZ BMP7 POU2F3 NCOA7 DDX4 NAPG SYAP1 CCDC172 MON2 NUMA1 COL26A1 BACH2 ZBTB24 NXPH4 ABHD3 NOL6 KIF13A TH PPIP5K1 AEBP1 SPATA7 NUP210 EVL PRR16 EML1 MICU3 MAP3K3 ADPRS WNT8A RNF19B ODAD2 EYA2 EIF2S1 ADGRG5 HELZ THSD1 ZNF276 PKD2 TM9SF2 SFMBT2 TCOF1 THEMIS PRPF6 AGXT2 PRP4K NCOA6 CLSTN1 ARID5A LEMD2 GABBR2 AKAP8L SPRING1 PALMD TM4SF4 CD28 NCOA2 GNPTAB ANKRD49 ANKRD34B PDZD11 CRISPLD1 KCNS1 BRD2 SIRT1 C1QBP CLN6 BTG4 VPS13D FABP1 EIF2AK4 TCP11L1 MTG1 ARPC5L WDR70 SACK1C FZD6 SPOPL GPC4 ELMOD1 PDHX NOX1 HOXB6 HTR7 LRRC58 TSPAN18 OSCP1 TGFBR3 PMPCB S100Z KDELR3 RELA ROCK2 DHX8 ZC3H7B PANX2 SUCO ASZ1 SPG21 MPZL1 SLC7A10 AQR PYM1 FAM43A DCAF13 HOMER2 HNF4A GALNT13 CTSH NSUN6 PDLIM4 SOX17 TMEM259 GFAP WNT2 LHPP APP TIA1 LRRN3 MYD88 ETV3 MRPL18 PPM1F APH1A GJA10 TIE1 PGK1 MALT1 FITM2 POU2AF1 CTDSP1 DMC1 SMPD1 SNAP47 GPR160 NEURL1B GPN1 SCMH1 IDH3B CISD2 ILF3 HSD17B4 MYL2 RNF19A RGN ZDHHC18 UQCRC1 PUSL1 INVS TMEM174 CHODL PPEF2 MYSM1 ANKRD17 HEY2 CNTLN USP31 GPR85 DNTT ATG7 SAR1B RUVBL2 SAG CLDN18 ENDOG ARHGAP35 RNF10 DDX55 USP10 DPAGT1 TMEM255A IDNK PARD3 NXNL2 INTS2 PTPRE OVOL1 PPP1R27 ATP2A2 SYT9 CAND1 COPS7B NUAK1 WDR81 CROT FHL1 ITIH5 LRRC47 DNA2 G3BP2 NAP1L4 KLHL1 HTR2A ADAMTS7 CASQ2 FKBP14 ARL15 LOXHD1 ANKRD10 TNFSF8 STAU1 LITAF IL10RA CRP GFER CDIN1 PLLP RBM19 MXRA8 TSSC4 ADAMTS18 ABCF3 RIC8A CENPM POLR2E OMG ARMC2 PHC2 NOXA1 RASL10B GDNF SESN3 PRCP ACOT8 HM13 ARMH3 NR1H4 UHMK1 INPPL1 MYOM1 ADRB2 SLC25A33 MAPK12 SCAF11 FGF22 ADGRG6 NUBP2 KCNQ4 PLCL2 UBR5 RNASE12 ATXN1L TLR4 HEATR5B NR3C1 DCDC2 LRP2 PPP1CA TAF3 EIF2D DAAM1 DRAM2 LAMB1 EBF3 RTBDN SLC24A2 LPIN2 CAMKMT SLC2A8 BAG2 GIP NAA60 HIF3A FAR2 PSAT1 ABHD6 FAM43B ELF1 ABCC1 CREB1 APOOL MVK BBX MRPL44 LARP6 PSMA5 RGS14 RPP25L NKX2-2 TTYH3 CEMIP2 PID1 KIF5B STK3 ANKRD28 MYO9B TNFSF11 SHISAL1 ABRA FAR1 TNFRSF13C AMDHD1 NUDT21 BYSL CHIC1 EHD2 UBR2 SYTL3 SFPQ PPME1 LRRTM4 UBE2O TSPAN2 NADK2 USP5 MDFIC2 UBE4B AQP11 IVD TMC7 CYLD CDX4 TMEM248 ANKIB1 TANC2 SPP2 SRM MRE11 RCC1 PITX1 MRPL48 PPP2R2A TRIM13 GFUS SLC5A1 P3H3 SFXN1 XXYLT1 TSEN2 GABRA1 METTL9 ATP1A1 SLC2A2 ANGPTL4 EHF HOOK3 TFF2 ADCY1 PSKH1 YAP1 SRPK2 POLH ELK4 ISL2 COQ9 TSPAN1 SLC28A3 ASIC5 PHC3 SUGP1 HCK NRIP1 SCLT1 MGST3 CRELD2 RTF1 CILK1 ARMC6 EVC TBL2 AGR2 KLF12 PCCA KAT7 LAMTOR3 JMJD1C BTAF1 CNIH3 NSMF CRYBA4 TVP23A TSPAN13 DAG1 FSTL5 SERPIND1 SLC4A5 UFL1 PEX1 DDB1 IFFO1 OGFOD2 PSEN2 CCDC6 TMEM51 FBXO15 RASSF9 TPP2 LANCL1 GPC3 CASKIN2 GCG CNTN1 GUCA2B DUSP29 CCR7 CHL1 SLC26A5 KLHDC2 ASS1 WDR4 NOS2 DPYSL3 CAPN1 PDE4D BRD7 KCTD4 PEX11G HEY1 UNC93B1 ENG CSF1R NCLN RLF CNTN5 SPTLC1 LRCH2 TOM1 TIMM50 PPA1 RDH14 RET CORIN CD34 FAF2 RNF103 SLC39A13 BMF SLC4A4 KCNH2 SPNS2 DNAJB9 EML5 MB21D2 PAPPA CYP1A1 OSBP MYO7A DESI1 GPR63 ASB7 PPFIBP1 ADCY8 PSME3 TENT5A LNX2 SNAP25 MYDGF RFX5 HAAO FAM174B DNAI3 ROR1 SH3PXD2B TET2 FOXF1 PLPPR1 ALG8 PIK3C2G GALE GPR183 SIGMAR1 CC2D1B CHST11 PREPL RXRA PIRT ZUP1 SPATA2 VPS26B CADM3 TMEM140 MNS1 COL28A1 DUS1L DYNLL2 TTLL7 OSBPL8 ATXN2 RHBDF2 NCBP1 SLC35G1 MLLT1 DCX SIL1 ABCC5 NFKB2 ATP13A3 MAST3 TYK2 SLC66A3 ARAP2 STIM1 OGA LIPH CHRD NIBAN1 PDK3 ERCC3 PARPBP NCAPG2 BAG3 JADE1 CEP95 TCN2 IREB2 FSCN2 GRHL3 TMEM242 CORO1B PNKD PIK3IP1 SLC38A7 EXOC1L RBKS TGFBI DCAKD SIPA1L1 GALNS FRMD5 ZBTB18 GPATCH8 REL GFI1B EIF1 PEBP4 GATD1 SEMA3C ADAMTS20 EARS2 CREM SLC51A BNC1 CHAC1 JMJD6 SUOX P4HA2 USP8 FYB1 CACNG1 BAHD1 FAM167A PRKAR2A FZD2 TAF6 NT5DC1 ADAM12 EYA1 C1QL2 MMP2 AIFM1 MAMDC2 BDH2 PNN FBN2 HAND2 NAAA SNAP29 CTNNB1 SMARCC2 RASD2 GRIA2 ZPBP NDUFB9 DCUN1D3 COMMD2 DHRS7C ARHGAP21 ST3GAL3 BANP RAB3IL1 FEN1 CCDC127 CHAC2 HERC1 UBE3D SRMS INO80 MAP1LC3A CPN1 FABP7 GATA4 AHI1 NARS1 ATP2A3 TSLIG2 GPATCH2 TPPP PTPRO MFSD2A CCKAR UBTF LINGO1 CAB39 CDC42BPB ABCG5 ATP1B1 RAB6A TCF15 SMARCA2 MFSD1 WIF1 TMEM120B FRY SYPL2 DNAJB5 KPNA7 ITGAV FRMD4B NTMT1 DENND6A ISLR2 ARL5B FBXO47 METTL22 EXD2 TATDN3 EPB41L5 B9D1 LLGL1 RERG TUBD1 POLR2B KCNG3 NUDT5 ABCD3 VDAC1 FKBP9 TMEM240 ZBTB49 PCID2 GBA2 GMDS GOLGA5 ASB9 IBTK RNPEP USP34 MSANTD2 USP15 FAM3C FETUB PCNX1 SLC6A17 RNASE10 STX17 RAPGEF5 PPCDC GLG1 TNKS DIPK1A ABCA5 AMIGO2 PLXNA1 SENP2 TXLNB ATOH8 RPTOR KLHL40 SFT2D2 PPM1D ATAD2B ELL2 RAP1GAP2 MAP3K8 ITPR1 TUT4 CAPN15 FBLN1 FAM76B SOX5 POP4 ITGA9 SMOC1 PRDM1 MPP4 NGB RERGL SGCA HEATR6 SGMS1 THG1L NAALADL2 WFIKKN2 GAB1 SPTBN1 ZCCHC7 PHF3 STN1 GMEB2 DPM2 RFWD3 RAG2 TIMM21 COPA DDX17 GLCE RBL2 GSTZ1 GBX1 UGP2 NARF TAF8 SLC8A2 SAR1A TLCD1 ANO4 PIAS3 STK40 TLE5 SLC35E2B PATL1 VIPR2 CCDC18 CRAT TBC1D15 BCAR3 SPRYD3 PCIF1 YY1 LPCAT3 ACAT1 MYOZ1 PTPRU EFL1 KIF9 HYKK DNAJB12 MESD ZC2HC1B COL6A3 PATJ RHNO1 DNAH10 WDR26 UBE2K SHE SEC62 PDCD4 FAM180A DAB1 TTC7B MLLT3 NIPAL4 MGST2 TMEM267 GSN NAPA POU1F1 FBXL20 SBDS DIP2B S1PR1 CSF1 EFEMP1 AKAP11 PLEKHA3 MATN4 KCNIP2 DGKD GRIK4 MYO9A ASH1L REPS1 PAPPA2 DCLRE1C GRXCR2 TTC1 S100A10 MIER2 ZFAT MMP16 PEX5L TMEM45B NDUFB10 TXN NDST3 POMGNT1 PSMC3 ERC1 AFAP1 ST8SIA2 GOLM2 AHCYL1 SREBF2 URM1 ZNF236 CHCHD1 CCSER1 SLC35F1 CHRNB3 HEPACAM WWP2 NEXN ETNPPL TIMM22 NEDD4 TAF4 TGFBRAP1 ATOSA HTR2B NRBF2 SAMM50 IL12RB2 DYRK1A APIP PCYT2 DYRK3 TRIM9 RGMA EIF1B MTRF1L HERPUD1 CNP PTPRM TLL2 ANKRD29 KMT2C NDUFS1 POP5 HTRA3 MEAF6 MT-CO2 TMEM39B TRDMT1 AKAP10 CFAP68 MACF1 GID4 PRR14L MAPK8IP1 VWA8 C1QTNF7 GRB14 CRYBB1 NFRKB IL1RAP EFNB1 RANBP9 RUNX1 RIF1 DLX3 FAM53B IARS2 ARID2 NDUFS3 CHAF1B SNX3 CLVS1 RASGRF1 SCYL3 GOLGB1 AZIN1 PDSS1 HIF1A CDK17 CCNJL BTBD6 ABCG8 ARSB PPP1R42 PARD6B YARS1 NUDT19 GUCY1A2 GABRD LAMP1 CHRNA3 NPC2 VSNL1 CITED2 COPS5 SEMA4C EIF3B B3GNT2 ASF1A ENTREP1 SCRN3 RDH5 TMEM98 ANKS1A HCCS GIGYF2 SCG3 RAC1 ALG6 TMEM50A CLK1 EREG THNSL2 CHRNA2 RASGEF1A ITPA PCM1 KLHL24 GBF1 GPR137B FBXL4 BLK METAP1D BTBD2 KBTBD2 IL33R SNED1 WDSUB1 LDB2 BRWD1 ATP23 FREM2 THBS1 RBPMS TMEM38B SCAF4 AKAP6 ELMO3 YWHAB HRH3 RANBP10 SLC12A4 LRRTM3 RSPO1 ING1 WAC CAPG EGLN3 CCDC148 TMEFF2 TRIM25 HABP2 LAG3 SOCS7 RRN3 MAP4K4 RAB3C PLA2G4A GREB1L NCOR2 ESYT1 MINDY2 MSMP LPAR1 BCKDHB AMOTL1 CDKN2AIP ZNF598 POPDC2 DOLK ADH5 SNX18 PIP5K1A P4HB VGLL2 TRIM3 SLC43A3 FRK CEBPZ UXS1 CCDC126 GPATCH1 SERTM1 OSBPL3 ITIH2 SMTNL2 DHX36 CHRNA6 RAB7A IFITM5 BAZ2B OAZ2 HMGXB3 MKX PDP1 CEP55 MKRN2OS ABHD13

Column: mmc8.xlsx-Pig-Unnamed_8
Genes (993): ETNK1 SYNJ2 SLC25A33 SLC26A8 RTRAF SRRM3 LPGAT1 SLC44A3 PAX1 LACTBL1 FAF2 CHGA SCAF4 RXRA FOXK1 VEZT RAD21 DOK5 CAPN15 BLNK TLX1 MAP3K3 RGL1 PLEKHD1 RHCG EIF3B NHERF1 BATF3 DNAJB9 PLCZ1 RCN2 SLC38A8 CLCN3 TXLNG TAB2 KCNT2 BMP15 CDC123 SPDYA SPRED1 SARS1 SUGP1 CFAP69 CHURC1 PSMC3 EVI5L TWSG1 UBA3 TRIM67 MKRN2OS IL6ST NOG TRAPPC4 TRMT11 CNTN3 DENND4C HABP4 DERL2 FASTKD3 TMEM117 PLD1 PYM1 CEL RNF145 EMX2 MYLK3 TGFBR3 ADAMTS7 TCN2 CSTF1 NKX1-2 FMNL3 C1QBP DIP2C LASP1 C19orf44 SLITRK3 GSTT4 NLGN3 CA2 INTS9 WDR18 ESYT1 PWWP2A PSMC3IP MBOAT4 ARHGAP45 PLP1 PTCH1 ECRG4 CALB1 NUCKS1 MEIS1 DMRT3 DAB1 SLC39A6 ALS2 MLF2 ARHGAP17 NPS NUBPL TBC1D12 HEY1 BBS9 DNAH5 CCNJL CAPN5 ZNF777 CRYL1 TLX3 PPP1R26 CCDC102A SYK CEP95 DICER1 GPR139 MYO1C SLC15A5 UPP2 XRCC2 APOBEC4 GTF2H3 KIAA1191 KLHL38 IL6 CYTH3 HPD USP48 SYNC PTPRE PIF1 TOM1 TPH2 CDC73 LRRC47 NGLY1 REEP1 SOCS3 WNT8B SMG7 CHAC1 ENDOG CHAC2 ZYX HSF4 VPS53 STRN CCSER2 SLC16A4 SLC16A12 NHLRC2 VEZF1 PEX14 ATP5MC3 ELP3 CRYGS LRCH3 CIMIP2A SPRING1 LHX3 GORASP2 FUT9 ENPP3 TFB1M FRY CFAP100 CNGA2 HERPUD2 PPARD TEF IGFBP1 MSMO1 MARF1 MEIOC SSTR5 HDGF EVX1 UBAC2 CDH20 GNPTAB SH3RF2 MTFR1L CLEC1A EGR4 KCNS1 MBLAC2 CSK HOXD10 KIRREL3 SLC25A22 MAP2K3 SF3A3 EIPR1 MRPL47 PCGF6 GK5 CCDC43 KCNA2 PFDN1 HEPHL1 MAPK8 SIX6 FMOD MPP4 ZNF318 FCHSD2 NUP107 TMEM70 CORO2B TMPRSS3 GREB1 SQLE FERD3L CMTR1 RASSF2 KLHDC10 ARHGDIB PBXIP1 TRIM13 SCRG1 PYROXD1 SLC25A12 RPP30 APPL1 TRAPPC12 TMEM207 MAP7D1 SNIP1 CHERP ACVR2A TLE4 MAEA EXTL3 NAPG EOGT MSGN1 DLG5 CROT MAP3K14 RORB GLI3 POPDC1 PANK3 SACK1H PLA2G7 USP40 CARTPT BAIAP2L1 MDFIC2 TBC1D20 DNM1 SAMTOR FKBP9 ATP12A RAB22A SH3KBP1 DBR1 HOXD12 MSN MCEE NAV2 STT3B ITGBL1 HDC SOX14 FBXO38 EPB41L5 SLC9B2 FCHO1 MED16 TBX3 SNX2 TMEM42 KRT23 PAK5 IGF2R RNF25 OPRL1 CREB1 LVRN NCOR2 SURF2 SACS IPO8 ABCB11 MEPCE PLEKHF1 SPAG6 DPYD OSCP1 PPP1R1A PRDM11 DPY19L3 USP19 CPT1A IGF1R LCA5L DHX40 TDG INTS8 KIZ CDK9 IFT54 SHC1 PIK3C2B HPCAL4 YARS1 USH1C LRRC8C MRPS30 KDM3A MAP4K4 PSMD3 ARF6 CYP7A1 ANGPTL1 PDZRN4 QARS1 C5orf34 FAM161B ZNF276 SEC11A NUDCD3 DRAM2 TUB TOE1 NCLN P2RX4 TMEM100 VPS13C TM9SF4 CRYBA2 MRS2 RIC3 INPPL1 RBMS3 DCAF13 ST6GAL1 VAMP4 HDAC3 MIX23 SCMH1 SDAD1 MDH1 TCOF1 LONP1 VPS26B VSX2 MC2R ECD SPI1 PRPF19 BDH2 LZTS1 KIRREL1 EXOC3 SLC44A1 ENTPD2 SPON1 PLEKHH1 MTMR7 AHCYL1 NMRAL1 ARIH2 NAP1L4 MTMR12 MCHR1 ABCA12 MALT1 VTA1 PIGV MAU2 DGKG SMG1 NOC4L TIA1 CLK1 ERCC6 CRKL SCAMP1 CKAP4 TMF1 NCF2 PARK7 TMEM26 CHCHD5 STK40 ATXN7 CHRNA6 SYNPR PDK3 UBE3B EVX2 CHCHD3 GAL CHAT SLC40A1 MYO9B MT-CYB SLC35D1 CCDC88A RASGRF2 OVCH2 ARL14 NMNAT1 STK3 EEFSEC GPLD1 FOXJ1 MTG1 MERTK RAB38 ATF7IP ZDHHC5 TRIM41 SPTAN1 SLC25A29 BCL9L MFAP3L RBFOX3 HACD2 EIF3L HAT1 MAP1LC3A ZDHHC14 PAX7 MICU3 EBNA1BP2 TAAR2 TIPRL ANGEL2 FEZF2 RTF1 U2AF2 NCK2 RANGAP1 CDKL5 A4GALT NFKB2 KLHL20 DKC1 ESRRB PCCB SLC1A4 KLF12 REXO2 MED8 PIERCE1 YEATS4 CDH15 CAPN8 MAN1A1 OPN4 TEAD3 ING1 FAM163B ITGAV EPN2 NHS XPO6 CCL5 RLIM MEF2D HORMAD1 SPATA6 TMEM209 RFXANK PLA2G4F SLC35B1 SLC6A13 GFPT2 LYAR NEK8 CHCHD1 ZBTB44 FYN RPUSD4 SLC25A3 CRYBB1 MRPL34 MNT CD180 NTS SVOP EPAS1 RNF10 PLEK EXT1 ARL15 GPR149 FBXL18 IFI35 ARHGAP42 ARL11 TRPM8 WDR17 TANC2 RASL12 ARMC3 ADARB2 RUSC2 SLC37A1 TCF3 SH2D1A NCOA1 MSRB3 BTAF1 BPIFB6 ATP2A2 SLC25A25 PGGT1B DRAXIN NLRC3 ARSK DMRT2 TMEM72 PPP2R5C BCO2 PGM2L1 FMNL1 VCAN CPXM2 NFIX USH1G ELMOD3 GTF3C4 FLNB SPOCK2 TMEM240 SLC66A2 PPP1R8 UCHL1 PHYHIPL FADS6 TBX22 PSMA4 CACNB2 SLC26A5 CNIH4 SPTBN1 MRPS10 CCDC148 EDRF1 SUGT1 DUSP19 P2RX7 CASD1 SLC30A4 PPRC1 DDX25 TWF1 SMO LEMD3 LNPK CYP11A1 DLX2 ABCG8 BEND6 CGGBP1 BARHL1 SUCLG2 UROS KAT7 CPSF2 ACOT7 WDR47 LRRC8B EXOC5 FKBP5 MATN4 SLC15A4 IK MIDN FSCN1 NUDT1 ANXA11 GRIA2 DNAJB13 UFL1 CABLES1 SLC16A7 MMP2 SDSL ADCY1 HMGXB3 NUS1 POP4 SIX2 NCMAP BCORL1 C9orf72 GATAD2A EIF2AK4 STK32B MT-ND3 CDHR2 NR4A3 MTM1 UHMK1 POU3F4 HSPB3 HYAL3 VAX1 INPP5D DCAF5 CPEB1 CACNG7 GFI1B PDE6D LEPROTL1 MANBA TEKT1 TRIM35 C15orf61 HSPBAP1 SLC12A2 TEX2 TFAP2D GFM1 EXOSC9 RNF126 GABRA6 PLCD3 CTPS1 CTR9 MYPN ADAM12 ALG6 NPR3 SF3A1 MSMP GFUS ZBTB43 KANSL1 WFIKKN2 NRBP1 TRDMT1 LHX5 SMURF2 AMZ1 UBE3C DERL1 PPIL4 PPP1R1C CLEC12B ATG13 RSPH9 SERPINB5 DYNLL2 IL10RA CYB561A3 USP43 DRGX EXOSC2 HIPK3 EVC RBL2 GATB APOO FHL3 FGF10 PIK3R5 MSANTD2 RASD2 ALAS1 MTNR1A LARP6 FGFR1 HAGHL METTL15 BARHL2 GATAD2B SIRT1 INO80D GPR107 FAAP24 PRDM10 REPS1 ADAM22 TXNRD1 TMEM62 APLN C1QL2 SCN10A MFAP2 GSX2 PTP4A3 MTMR4 MIOS SELENOT SBNO2 POLR1F GFRAL GBA2 PTPN12 SLC25A48 ETV1 RBM45 MT-ND5 DRAP1 CCDC6 KANSL1L OXSR1 TNKS2 PIK3C3 GPM6B AMIGO1 GNB1 SERTAD4 L3MBTL2 LOXL3 LAMP1 SETBP1 LIG1 PELI1 CHRM5 ADAMTS14 USP2 ILDR1 TBC1D8B SNAP47 ACTR1A NIPA1 ELOF1 EPHA4 PSTK MRPS12 ADRA1D TP53BP2 SIRAL1 VANGL2 SLC18A3 TRAPPC11 INHBC POC1B ATP6V1C1 ELL2 RGS7 FZD9 MVK UFSP2 ZNF385C FEV ODF2 ZAP70 NMI USP5 LACTB RABEPK DNASE2B INTS2 C1QTNF12 SMTN EFNB2 NMBR DCAF15 RCBTB1 KIAA0513 RABGAP1 OSBPL8 CORIN NDUFA8 GPC1 FYB1 KLRG2 PCNX1 LRRC52 DPH5 PRRG4 IVD TSHB TNFSF8 EPHA1 PDHX GALR2 MYL9 NSD3 SEMA5B OPA1 CFAP77 MOB3C HOXC12 CSRNP2 UBN1 GJD2 PHF6 CBX5 CEP250 HSPA9 FANCD2 CIB2 IKBIP SDE2 DDX51 TFAP2C FKBP15 C12orf43 TBC1D19 NKAIN3 VSTM4 CFL2 LARGE2 EIF2S1 RFX6 CBLN1 HIPK1 FZD7 PTP4A2 SCRN3 CAMSAP1 AXIN1 SLC9D1 RNF38 DCLK2 MAP3K7 VSNL1 ZNF148 CDH5 POGLUT1 ALX1 ZZEF1 PTCD2 USP46 HNRNPH3 TBC1D13 MSL2 ESS2 WNT9B KLHL2 HERPUD1 MMP16 TAB1 TMEM161B TRNAU1AP SCGN GUCA2B TNNI2 BACH1 PTK2B TRIB1 ANKRD2 HDAC1 GTF2A1 MAL2 NUP210 CHST11 UNC45B CACNG2 GPR160 CKAP2 LMAN2 MFN1 HOXC13 WNT5B ANO10 CEP44 VWA3A IGSF11 ZBTB17 STX11 PIGW CEMIP ACOT8 ATP6V0B TM9SF3 CREBBP TSPAN2 PSPH PATL1 RHOBTB1 HESX1 SLC29A4 CNOT9 PHAF1 MARVELD3 XPNPEP1 COLGALT2 SMAD5 GPN1 RMND1 SH3GL1 MAP3K8 MYSM1 GHRHR EPHB2 GMEB2 SIX4 DYNC1LI1 TOR1AIP2 APLP2 LSM4 PCCA SPO11 HCLS1 NIT2 FOXA2 NEK7 BAG3 STRAP WDR4 PNLDC1 PRLH ADGRD1 SNX21 NSMF CYB5D2 IKZF5 SLC7A14 WNT3A PNN ATPSCKMT TIMM10 CAMK2B CCDC171 GRB2 KCTD6 CD79B CRYBB3 PAM FEM1C SLC46A1 CLIC4 TMEM65 ELP6 NHSL1 ESYT2 TRIM28 SLC27A4 CCNL1 ZNF385A STARD5 SFRP2 LEF1 DSTN GPNMB SEMA4B CTNNB1 LHFPL2 R3HDML LIPC PCGF5 C2orf76 PKN2 LMBRD1 PAX3 TBC1D32 IBTK FBXO15 JADE2 SYNE2 RANBP10 NDC1 PRKAB2 HHIPL2 CYTL1 PLIN2 ROR2 UBFD1 TRAPPC3 ATP8B1 FBXO5 SPG11 MYC S100Z NTSR1 SFPQ HOXC10 CHMP6 PRPF3 PROS1 MIDEAS SYNGR3 HHLA1 PDCL2 PUS1 FIBCD1 RFWD3 ABHD5 VIT FA2H GATA4 MAP2K6 KCNK5 LHX8 LEAP2 ARMC8 H2AZ2 XRN1 AGO2 WDR89 NAB2 PICALM FAM120A

Column: mmc8.xlsx-Pig-Unnamed_9
Genes (994): NEURL2 FSHR KCNH6 WDR4 SNAPIN ARMC8 PPP2R2A CIB2 AKAP11 ALKBH1 ADAMTS10 ACKR4 TSTD2 POU1F1 OSBPL11 ANO10 IST1 GSPT1 EIF4EBP1 GLRX5 TAGLN AHSA1 SLC26A3 TMTC3 NPNT CRAT ADGRG6 CHRD KLHDC2 SRSF11 CBLL1 EXD1 TTBK2 PLCB1 GPA33 DGKD NAAA LYPLAL1 DHX40 ECM2 DSCC1 DDX23 LRRC10 RAB35 ALDOB NIBAN2 GPHN SLC25A14 EEFSEC STK4 GATA3 RNF115 PUS1 TMEM214 TRAPPC2L ZNF654 SLC35A1 PARD6G YRDC SMAD5 IFNK CLSTN3 SH2D5 TACSTD2 ATP8A1 ASPN STIM1 SFRP2 RELCH FAH POLK BSN NCF1 HIPK2 APBA3 USP14 GTF2H3 POMGNT1 ASXL3 AGTR2 RARG SESN2 KIAA1191 SGMS1 ARFRP1 UCHL1 SNX33 PCDH12 NTHL1 SLC25A29 ARL14EP BPIFB6 SLC35F1 LY96 ZDHHC9 IL6 DOT1L GATB LGI1 SV2C TTYH3 RAVER2 PM20D2 PDXP PRUNE1 PGM5 IL21 RAB3GAP1 AIDA SF3A1 PRLH NGLY1 SLITRK6 LHX9 SMPX PBRM1 FAM53B DRC7 DCAF7 PLCH2 EXOSC8 ZHX1 POLH MSMO1 ATR ERN1 RAP1GAP2 PDIA4 MON1A LHX3 PIK3CD TMEM263 ARHGDIA HS3ST5 NMD3 PMPCB ATP2A2 GORASP2 ENDOV PRKCE HSD11B2 CEP162 HSF2 MELK NUP188 ZC2HC1A STRAP RFX2 RCAN1 XDH SMC6 PPL ERC2 TBXA2R P4HA1 SMYD4 GPR37 PTH1R RAB11FIP2 FBXO45 KLHL31 OLFML2A OGFRL1 MFAP3 FLT1 ECHDC3 PAFAH2 EBF2 PI4KA CD82 FGF16 SERPINH1 ACAT1 RPL11 C1orf52 GTPBP4 OXLD1 CUL4B GJA4 FUCA1 CASQ2 GRIN3B WDR26 PARG PCBP4 PHF14 FSTL5 CYB561A3 PPTC7 LRRTM4 OSBP TBX20 TOPBP1 INTS9 HDC NXPH2 SMARCA4 BCLAF1 TFF2 SPATA4 KCNJ3 GJA5 FBXO4 DRC4 NSUN4 TERF2IP HHIP ZFYVE27 SLC38A4 B3GLCT S100Z UPK1B ACHE FERMT1 CMKLR1 SMO DLL4 MAP4K3 ARL14 CHST7 GLYR1 SCTR B3GNT3 HNRNPLL NR0B2 TRIP12 PDZD8 CELF3 HS3ST1 OGFOD1 PPP1R3B ATRN NDUFAF7 CALCRL IL12B POLR3A CENPM SASH3 TMEM72 TBC1D4 TADA1 AP3M2 NCLN GALT RXRA WDR35 JCHAIN FEM1C PIGH ST6GALNAC4 UTP25 ANKS3 NEK4 MSH3 ANKRD40 M1AP CCR10 OTUB1 BMP3 ZCCHC8 DDX52 CREB3L3 MDFIC2 RFC5 YEATS4 HNRNPA0 TNFSF8 ARSJ DOCK3 SORCS3 NCK2 ERLEC1 PCNA PIPOX TEK FADS1 RGS16 B3GNT4 TAF6L FERD3L WNT10A MINAR2 SNRNP48 WDR7 ALDH4A1 GRIA4 PCM1 PAPPA NALCN MT4 LOXL1 GABRB2 MYCBPAP PNPO CHRNA6 DOK5 TEX12 D2HGDH TOX3 SETD4 PTPRE SLC39A6 TRAIP MLLT1 ZNF148 LMO2 MAP3K21 MCM5 TRAP1 DNASE1L3 MED22 C11orf52 ADGRA2 PDZD11 CACTIN NFIB PDGFB CARF CXCR5 TRIM41 NARS1 PYROXD1 REC114 PSMC3IP ALB HDDC2 TBC1D12 GINS2 GPN1 LAMA4 SYT6 KBTBD13 GKN2 BARX2 PIGB MSANTD1 RELN POP4 SLC2A6 HRAS LMO1 TBXAS1 NBEAL1 DIS3 SLCO1C1 FTSJ3 ETV1 LANCL2 NRAP MOK GUF1 COL5A2 RC3H1 PEX12 RYBP LAMTOR2 RARRES2 MFSD1 CRABP2 SLC25A13 MARS1 PEX13 PSMB7 SUOX SRRM1 RAPGEF1 IGFALS ACVRL1 SGCD EIF3B CALU PLA2G12B NPM3 ITGA8 SLC49A4 SDF2 ATXN7L1 KDM8 MRS2 PIF1 GOLGA5 HES1 ZNF609 DNAI7 TMA16 EBF4 BARHL1 CCNO MED13 SMURF2 GABARAPL2 AP5M1 SMNDC1 SACK1B RNF150 ATF4 PTGES SLC34A2 CHEK2 VPS35L RCC2 BBS2 KLHL18 ACP2 CHAC1 SAMM50 MSL2 OTUD3 ATAD2B HOGA1 DIP2B CASK DDX6 COLEC12 DYNC2I1 FGFR1OP2 STXBP3 RAB31 ATP6V0B FAM219A SLC15A1 PRICKLE1 C11orf58 MSMP RPP25L CEP135 LY86 RBM46 MATCAP1 FSTL1 STK31 CDK19 TAOK1 TMEM52B PHAX GPR180 NABP2 PDE9A PIGW EXOC3 TBC1D9 TRAT1 C6orf120 LAPTM4A RTN4R UBR5 USP46 ATL1 TRPC7 CTTN ARRDC2 TIE1 SLC38A8 ABHD2 MICALL1 GALNS GPR18 PLEKHM1 TATDN1 IRX4 ASAH1 TNR ACLY RMI1 CLASP2 TASP1 NOS2 MTHFR LARGE1 SOX17 BTD LRIT2 APRT EIF4G2 NFE2L1 OSBPL8 NRXN3 RLIG1 PCIF1 SPP2 TRMU TRIM62 ARMC9 MYBL1 AFG2A CRTAM KDM3A MBOAT4 NTF3 FGF23 ANKRD6 TMEM42 APOA4 TBC1D8 MYF5 TRIM63 IGF2BP3 NPSR1 GRHL3 COL9A1 GADD45A CTSC SPINK6 LAP3 ADAM12 HACE1 ZDHHC18 DNAJC16 MTOR SLC16A10 SPSB4 ADAMTS2 CYP1B1 TMEM114 MYOCD CDC45 ATXN7L3 MICOS13 CAMSAP2 TBC1D15 NUS1 ANPEP ZC3H18 CHPF2 E2F7 ENPEP SH3GL1 EIF3F CRYBA1 OTULIN TSHB PCOLCE SLC31A1 ARL5A FAM114A2 KIF1A EGLN3 TM9SF3 DDX42 ZBTB48 HAGHL FANCI RARS1 ZNF800 MLKL SUPT6H AMER1 ZNF318 MPZL3 SLC16A6 NCAPH NYAP2 CASTOR1 PI15 TAF1C CENPI CCDC134 GNPTAB DRAXIN KCNS1 EIF2AK3 HHATL RAPGEF5 GDA ZBTB18 MARCHF2 PAX5 HSD17B7 WASHC5 MED13L RAB3A DTL NAPG CRTAC1 KBTBD8 SLC39A13 CD28 P2RX2 JMY NIF3L1 TMEM53 RRP7A CCL5 GPX7 IFT56 ARL10 VPS37D ACER2 IP6K2 MASTL TFEB MAP3K14 CD180 SETD3 CSRP2 PELI1 CACNG7 PHKG1 CERK SYNCRIP RCBTB2 ZMIZ1 GNPDA1 TGFBI TCEA3 NUBP2 XPO6 MAP7D2 GIMD1 TMEM255A TRADD AGPAT4 MCRIP1 OPA1 DLG5 CTSS JAKMIP2 INTS3 GRK5 CCR6 RGS13 PLA1A REEP3 DOK4 PLAA GPR12 CALCR P2RY14 ZNF385B KDELR2 ASPHD2 KY NSFL1C WFIKKN2 CRP TMEM161A DCLRE1C NUAK1 PNISR STK40 BTAF1 EDA DDX59 ACOX1 GPX8 DRAM2 SPP1 PFN4 MTRF1L LIX1 RAMP3 SPTAN1 SLC30A1 RECQL LRRC39 PATZ1 EMILIN3 METTL9 SMTNL2 C9orf72 AVPR1B RAI14 CDCP2 EPB41 WBP4 CKAP5 PTGS2 SLC6A13 GLA TWNK ATG3 ABAT OGDH TRPV2 CREB3 TMEM106B FAM217B RSRP1 SHC3 FGF5 TIGD5 CLN6 PODN DERL1 FOXI1 SNX25 ALDH18A1 DUS1L DOP1A TTK NRP1 AREL1 CXCR4 CDX4 BFAR GHITM EXOC6 LETMD1 RNF180 AKAP10 SPATA17 GTPBP3 FRMD4B LIPC TLCD1 DHX36 CA7 CPLX3 PCK1 MED9 ENO2 IDE FAM3C CRH MBTD1 TMEM204 DOHH PPCS RSF1 STX6 RFX3 DESI2 ARHGAP1 RALGAPB WNT8B OAZ1 UBAP1 TRPC4AP SLITRK3 CDK15 CDK10 ERG HOXB13 PLAGL2 HTRA3 TMEM50B ZMYND12 GRIA1 FBXO38 LDLRAD4 RCOR3 OLFM4 SMYD1 ASCC3 TRPT1 CCDC71 SAXO6 GJA1 C2CD5 NSMF MAN1C1 CYP7A1 TBC1D20 BRD7 FGL2 COMMD9 KLF5 HMMR PLPP7 PLAT PTPRS IL1R2 EPB42 ATP6V1G3 DHRS3 HAO1 WDR1 STARD4 ZMAT4 PDS5B GSAP ALKBH4 NTN3 WNT3A ATIC POLR2F ACTR1A LITAF NOL4L ABI1 RECQL5 WARS1 UBE2Q1 ARHGEF28 METTL18 TOR3A COG6 ARPC5L DMRTA2 ERC1 AFF4 UNC79 RUVBL2 S1PR1 SUV39H1 NELFA ITIH5 PMCH NEUROD6 KYAT3 HTR2B QKI PSEN1 ST6GAL1 CDKN3 DSN1 IQGAP3 VIPAS39 ETV4 PIWIL1 ING2 AOX1 PUM2 ABCB7 SCRN1 TRNT1 TELO2 RPS6KL1 VCAN TBX21 TARBP1 UBA3 SARS1 ATP6V1B2 LRRCC1 SLC20A2 APPL1 TBC1D13 ADD3 ASF1A ZNF277 SFXN1 HARS2 RTKN STK17B NGEF UBL7 OTUD7B CHUK TWF2 FRZB RRH TGM6 OSBPL3 SLC43A2 RASSF10 ENOX2 VIM ASB7 ZBTB43 DKK3 MCRIP2 STRA6 IL10RA CACNG5 GALK1 EPN2 BAG2 NEIL3 RO60 SSC4D CCRL2 KCTD4 TMEM45B PIRT GPI MTMR10 STX17 UROS BCL9 RGS19 SEC23A SLC13A5 VCPIP1 DNAJC13 S1PR3 GINM1 NCOA3 FGF22 GALNT11 UQCC1 FABP1 MST1R GATAD2B FASTKD1 SQLE M6PR DKC1 CLMP LHX6 LCK MAPK8 MRPL47 RASL11A VWC2L PSPH NPS CDK9 SLC16A13 ACP6 MDH1 NIPAL4 CDC23 NDRG4 PMM1 WDR89 LACTB MCF2L ZUP1 DCUN1D5 IQCB1 EED YWHAH TCF12 SPOPL APOBEC2 BPNT1 SHISA2 EIF2A THUMPD3 POLR2B KIAA2013 WDR18 SLC35D1 DNAJB12 ATP8A2 TBCCD1 LOXHD1 CNIH4 TRPC6 CHRNA3 CAPN7 FAM110D PHF5A BRWD1 BDNF DEGS2 GUCY1A1 CAPRIN1 TTYH2 ZNF513 NAA25 RHBDD1 FUCA2 ZAP70 TMCC3 AXIN1 RGS5 TBL2 HACD2 CPLX4 SART3 PRRG3 COPS7A CDH8 FPGS RBMS3 CNOT10 ACAP1 ZW10 DNAH5 MEAK7 NTN1 R3HDML PALS1 SLC25A22 GFAP SPTLC3 SCN10A NSF MEIS1 RBM26 FBXO48 LIMD1 CORO1C CLCN3 CTCF SLC60A1 MAEL LYRM1 CUL2 PUSL1 CLPTM1L SLC38A11 CHD7 VIPR2 IL9 OTOF GTPBP1 IGFBP1 CMSS1 TNPO1 MYCT1 FLI1

Column: mmc8.xlsx-Sheep-Human-Sheep_transcriptionally_conserved_gene_set_in_each_tissue
Genes (999): MBOAT1 RALY LACTBL1 TCF15 PRDM13 XPR1 ALX1 AQP4 SH3BP4 PRDX3 MARS2 PDZRN3 FRMPD4 NXPH2 KCNH6 CCR10 HIPK1 PRKAR2B SIX2 SST DNAAF10 NTS SALL1 PRRG3 PLEKHA3 CCDC181 TM9SF3 STC2 NUDT21 CER1 RBMS2 NOL4 CASKIN2 UBE2J2 RNF10 KL CDH22 ITGB6 ZAP70 PARPBP ELOVL2 SEMA3F LRRC59 CCNF RASSF10 CA7 PIP5K1C DNAJA4 CFAP97D1 MTFMT RASD2 VAX1 PITRM1 DCTN3 BTG4 TAX1BP1 TBCK DAD1 PGM3 TBC1D1 OGDHL PRKCD ALX3 AGFG1 AMPD1 CSMD3 SCNN1B ZNFX1 CRYL1 ODF1 NYX PLCG2 YTHDC1 KIF21B CIMIP1 MINPP1 HNF4G SLC17A9 SCN10A TMEM207 GPR50 RRBP1 GPR149 USO1 VPS37D GOT1 FCRLB LAMTOR3 MRPS7 PEX1 TBC1D22B SYNPR IKZF5 PTPRZ1 MTNR1A LURAP1L TTLL7 DHCR7 SCFD2 CLPS ZIC3 SHE CDK14 GJA8 LVRN SIPA1 ATG13 SRP72 ATPSCKMT SOST DGKI YBEY BTRC ACTL6A GRIK4 TWF1 C17orf75 UPF1 ALG6 FIBIN TRAIP PARD3 NHEJ1 PGK1 EBF2 PLCB4 RORC POP4 IGSF21 PPP1R3A VTA1 XYLT2 STAP1 SLC7A2 SPRED2 NBAS NCOA1 ACOT8 EGR2 NSFL1C KBTBD2 SLC25A1 CLRN2 SEMA3B SEMA3C TSLIG1 ZBTB18 CHMP6 NPSR1 MAP1S COPZ1 MANEAL CPN1 PSMD4 ASPA UBN1 SEPTIN7 MCOLN2 ZIC1 CHD5 COLGALT1 AGR2 POLL GALNT3 GTPBP1 EP300 GPR119 DMRTA2 ZFPM2 GPR87 IL7 IVNS1ABP EXOC7 DDOST PLCD1 PARVA FBP2 DHX40 MICU1 EGFLAM FOXRED2 DRG2 ADCY9 TP63 FGL1 CPSF4 TIPE3 HAPLN4 GPR12 PPP1R1C ISOC1 SPP2 ZC3H18 NMUR2 RGS7BP SRBD1 KLHL11 TINAG CARTPT PMP2 SLC45A2 MYG1 CALHM3 MICAL1 UBE4B PCYT1B AP3M1 GIP HK3 RNASE12 NPY2R IARS2 FER RTCB ARRDC2 PEF1 SENP1 MRPL10 KHDRBS3 TRAPPC13 SCTR MLXIP GID4 PTPRU NAB1 FIRRM FER1L6 FGGY HOXC9 GRXCR2 NUBPL TLE4 MYO5A SH3PXD2B TCF21 TRMT5 KIDINS220 STAG2 GTF2H3 CDC50A DCLK3 TRPC6 HOXD12 PSMD7 CDC73 SIK3 CRY2 RAB7A FLAD1 LGALS8 GNA13 SVIL FSHR TMEM259 NUDT7 TYRP1 CEP128 SNIP1 HHIP GPNMB IRX4 ANKRD13A NDUFAF7 MOB3A CACNG1 WAC TECRL HOXD8 ANO3 LRIT1 SOX14 LXN COL13A1 DOLK RAB8A IMMT SAP130 MRTFA MCUR1 KLHL1 NPVF NXPH1 GFM2 PLCZ1 POMT1 HERPUD2 APOOL UBASH3B RNF2 NEK3 ANKRD46 KLHL17 RFTN2 HGS DNAJC22 SLC25A39 USP45 ELF3 C8A METTL3 FERD3L SHOC2 ETV4 LRCH1 CCDC60 IFT81 HOXB7 MAPRE3 TIMM22 MINAR2 JADE2 FRMD5 U2AF2 MRPL43 NCOA2 LIPG CCNG2 DCP1B LRRC10B DCAF13 TMEM179 HRH3 ABHD13 EPHA5 HOMER2 ZNF76 PKNOX1 PCDH10 FOXI1 CACNG2 TCOF1 IL1RAPL2 OMG MASP2 PSMD11 RAD17 RCHY1 SPRING1 COG4 TBX22 PPP1R12A SGIP1 PRADC1 TCF25 ATP6V1G3 C18orf63 RGS21 DUS1L GRXCR1 PPARD SYCN RXFP1 PPP1R8 HEPH FEZF1 NEIL1 LGR4 NOX3 NFYC PIGF ITGA11 SLC17A6 IGFALS FGG GATAD2B HAND2 HOXD3 SESTD1 PAX3 PAFAH1B2 SULF1 FTMT CRX MSRB3 PIAS1 EVX2 IL9 LRIG3 BACE1 FOXA1 SUGP1 CNGA2 RINT1 RHO RAPGEF1 TBX5 GPR15 ATP2B1 CREBBP GRM4 PAX7 CFAP97 DPYSL5 LNX2 MRE11 C1QL2 CENPQ PHLPP2 MFSD12 CSRP2 SLCO1C1 CEP57L1 FBXO4 MED13L IGFBP1 MSH4 TLL1 PPIP5K2 MYO9B GPX8 RSL24D1 DPYSL2 PPL ADAMTS17 BMP15 MYPN SLC18A2 APRT TCF24 TFEB IWS1 MYOCD CABLES2 SLC22A23 SLC5A7 PPP1CB DCT ZNF618 LOXL3 CDCP1 AIP RELN SLC18A3 TMEM231 TLR4 SS18 SEMA6A KHDRBS1 TNNI1 MT4 ZZZ3 FMNL3 RAF1 HELT PARK7 MORC3 CLEC1A ZYX CNRIP1 TMEM101 TOP3A ROCK1 C15orf61 LRRC73 BTBD9 RAB9A EN2 S1PR1 TRIM33 CDC20B ASB3 PDE1B USP48 GEMIN5 NRSN1 COMMD10 CNMD CWF19L2 GFPT1 GJD2 C11orf52 ERAL1 SEC23IP CBLN1 CHRDL1 SLC9A7 RBM15 SERTM1 HABP4 BIN1 CDC40 MERTK ZNF513 ONECUT1 ZNF692 UBE3D SHOX2 CREB3L3 TENT5D GALNT12 RIF1 GKN2 APBA3 CRH HOXD13 TMEM26 GPR26 GABRA4 SYAP1 ZBTB33 TDRD3 COMMD4 SLC15A5 DLD ITPRID2 SLC44A5 MYO9A PPP2R2A ROGDI MIMS2 RUNDC3A NKX1-2 ABCD3 EXOC1L RWDD2A IFIH1 POMGNT1 SSTR5 PNPLA8 CNIH4 MAPK8 CHAF1A IPPK NMBR AKT3 ABCC9 PPP4R1 FAM163B ARHGDIA POGZ ANKRD44 KCNA4 HMGCLL1 NOTUM HNRNPD KCNA10 ASB6 HDAC3 NIPA2 CSDC2 TPP2 MED12L KCNH5 ABCG1 CHRNG ASB9 DCPS MC2R HOXC12 MSGN1 STK17B BABAM2 LHX8 ALKBH4 ECEL1 UNC5D UBASH3A CSK FILIP1 FERMT1 NAV2 JARID2 USP6NL TMEM183A ITGB1BP1 SLC30A4 ZFC3H1 HDAC1 CEP43 CNTN3 MB21D2 ASIC5 SIM1 TRMT10A GALNS GINM1 MAPT SMPX UCHL5 PHC3 NEUROD6 NDST4 RGR ZFYVE1 MTMR6 ERBIN SLC15A1 ADORA2A TIAL1 DCTN4 SLC6A7 NAXE PLPPR4 PDLIM3 MYCBPAP ORC4 CWC27 CRP ATP13A1 MTFR1 OTC MAN2C1 SCYL2 OSR1 OPN5 ABCG5 DCAF15 LONRF1 STXBP3 ASB10 PUM2 CA10 WIPI2 CNTN5 MDFIC2 DYNC2I1 INSR ANGPTL7 ATXN7L1 OPHN1 IDH1 EPHA7 SCNN1G DUSP16 CPXM2 PHYHIPL VSTM2A CNTN6 FAM204A SOX17 MRPS31 SCAF4 NARF SLC25A15 PNN TANGO6 MRPL24 SH2D5 C2CD4C C1QTNF2 GHRH CHRNA4 KDM8 CNOT2 DPH1 DNAJB2 HAPLN1 ROR1 CDC16 CSNK1G1 RGMB FLVCR1 SPO11 RAD18 KLHL38 SYT10 ANO4 FHL1 SLC45A3 ADGRA2 RICTOR SMAD3 APH1A RNF217 LAMA4 TEX9 NT5C1A ARFGEF1 UROD BARHL1 TNKS TMEM61 BDH2 ASCC3 SEPSECS ZZEF1 PKD2L2 LIN54 LY96 NDUFA6 GPN1 FAM114A2 EPYC LTN1 SLC66A1 LRRN2 PPP1R42 GPAM SUPV3L1 TMEM132E NPTN SHKBP1 MBTPS1 POU3F4 CGNL1 COCH ADCY8 PCDH17 MYL9 SPINK6 MARK2 PPP3CA SLITRK3 SLU7 RIC8B GADD45G PLEKHA2 PRKD1 UNC50 OLFM3 MPPED1 DYRK3 GTF2IRD1 LYN GPR139 SCAMP5 DUSP14 TET2 ITCH SEC16B CLEC3A SEPHS1 BICC1 DNAJC28 PAX1 PLAGL2 MARCHF4 MCM5 SIX6 NAGA ANKRD2 DNPEP GPS1 FGF16 BRINP3 MVK CCDC89 PLA2G12B SP4 LRRC52 GHITM SPHKAP DCAF5 DHRS7C TM4SF1 PDLIM4 ST8SIA2 SNX3 POLG2 CLIC4 TMEFF2 P3H1 FSD1L ELMOD1 PLSCR5 ACSS1 EPHA1 LRR1 ENTPD3 FAM76A TMTC3 PDPK1 OPN4 CANX NRG2 HTRA3 KCNV1 C18orf21 TMEM9B SNAP29 GNPDA1 MAFG NDFIP1 TRMT61A APOA4 FDX1 SLC35H1 GLP2R NKX2-5 HOXB6 WEE2 CFAP90 RBM22 ANXA11 GPR155 GHRHR PARP16 MDH1B HAND1 RPTOR COX18 GRID2 PTGS2 GABRG1 HAO1 SLITRK1 SNCB SPEN PDCD10 TAAR2 HERC1 ITSN1 GAD2 CHMP2A ARFGEF2 EYA2 ARHGAP10 RC3H1 ERBB3 MGAT4D WNT9B CPLX4 AREG GLYR1 INPPL1 CBX2 CLCA1 GDF5 HOXC13 UTP3 CREBRF ARID3C LMX1A TSC22D2 RDH14 CRYAB GDF2 TMEM184C TLX3 ACAP1 MYOM3 CCNY PACSIN2 ISL1 ZNF143 NTF3 SYT4 ZBTB17 INHBA GATA5 SYT13 G6PC2 DERL1 ABRACL CD34 PSMD13 SNX13 TBC1D31 FEZF2 FEV ENPP6 HAUS1 RERG KIAA0319L APOH STK11 TSN AHSG RARA FETUB CPEB1 ASB18 IRS4 GSTT4 SAXO1 C12orf43 PDAP1 GC HHLA1 SSPN DDHD2 SLC38A2 PRELP INIP MLX ZDHHC23 GINS3 DOLPP1 GPCPD1 MRPS23 TMEM174 RPE65 KCNJ5 XPO7 ELK3 TIMM44 PATL1 FAM53B CDH11 LRP2 DCX DMRT3 SPATA2 LHX3 KPNA4 PIAS4 LRRC10 BBOX1 INTS15 MYOG CHAT POLDIP3 C5orf15 GFAP GJB1 TMEM51 PYGB CHRM2 PICALM TIMM21 HNRNPU THBS2 TMEM204 CAB39 MIER1 PIN4 ELOF1 TASOR SPSB4 TNFRSF25 HOXC11 FGF10 VRK1 TNFRSF19 MSN TMEM245 FAM110D FAM162B ATP6V0A1 USP8 RBBP8NL PCBD1 FAM43B NIT2 LRRC4C ATP6V1A KDM7A SCAMP1 ASZ1 AGPAT3 CTNNB1 TLL2 COL12A1 EPN2 TNPO3 KLHL5 UBA3 NBR1 CYB561D2 VGLL2 METTL22 NRARP PRKAR2A COQ5 TENT5A SLC10A2 C1QL4 RPS6KA6 PDP1 MYMK POFUT3 TBX4 ESR1 RBM14 SERINC3 ARHGAP1 GCNT1 ADAMTS20 BCL11A REXO2 BROX GRIA1 ELP2 MEOX2 ATP2A3 PRRX2 RERGL FSTL5 BCAN TMX4 NPS PHACTR1 AQP2 BPNT2 PIK3R1 TRAPPC12 PDGFRA GRK6 CDH6 CTPS1 SCEL TNRC6B EIF3L GNAT3 ZHX2 GATAD2A RIOX2 BCL9L KDELR3
